Paper: PMC10200958
Source: Rummagene, which extracts columns of genes from supplementary tables. Genes are given as human symbols even where the study used another organism, and not in the table's order.

Column: Table_1.xlsx-Supplementary_Table_1-ens_ids; Table_1.xlsx-Supplementary_Table_1-names
Caption: dysregulated regardless of transplantation status ( Table 2 , Figure 1C , Supplementary Figures **4**)  Significantly dysregulated pathways specific to NT-NASH  Click here for additional data file
Genes (93): L3MBTL3, OR2I1, PPP1R10, SERPINE1, RRM2, MCM2, RAB7B, PCK1, RGPD1, ACVR1C, VIL1, PLK4, VEGFB, GRIN2A, FAM111B, LAMA3, CNOT6, OAS2, PAPLN, H1-5, PRICKLE2, THBS2, SOD3, PRRC2A, KCNQ1, GCNT1, ATP1B2, TERB2, SULF2, KCNJ5, NR0B2, IQGAP3, CDC6, TOP2A, CCNB2, OAS3, SATB1, FAT1, LUM, PDGFA, NALCN, SEMA3C, KCNJ15, ANP32E, LRRTM3, SERPINB8, ZWINT, DTL, TRIM22, IFI6, MUC1, GPX8, MYO5C, RHBG, UBXN10, EPSTI1, CHI3L1, TYMP, SPIRE1, DOCK6, FAM131A, TTC9, IGF1, MX1, CRYBG2, PZP, GOLM1, DDIT4, NOTCH2NLR, H2BC13, GPRIN3, SCUBE1, RNH1, PRODH, SLC26A6, GINS1, TTN, SLIT3, HBEGF, RETREG1, TSPAN8, MYOZ3, TAFA5, DTNA, C6orf132, CHEK1, SLC16A3, TREM2, FABP4, ZSCAN9, AXIN2, ATAD3C, SOCS2

Column: Table_1.xlsx-Supplementary_Table_2-ens_ids; Table_1.xlsx-Supplementary_Table_2-names
Caption: dysregulated regardless of transplantation status ( Table 2 , Figure 1C , Supplementary Figures **4**)  Significantly dysregulated pathways specific to NT-NASH  Click here for additional data file
Genes (448): MRPL1, KDR, ANKHD1, CSNK1E, TSPAN18, JAML, CCDC107, PLGLB2, NIBAN2, PRKAA2, SPP1, LARP7, HIPK2, SAA2, FABP4, TEX30, THY1, UGT1A4, SLC7A2, KCNMA1, MED18, CCDC88C, MED13L, S100A14, SPEN, CKS2, HS3ST2, NRP2, FKBP2, LDB2, GLS2, AURKAIP1, FNDC5, COL1A2, FNBP1, FABP5, CMKLR1, LGALS3, PSMG3, SPTBN2, MARCO, CEP78, CD5L, RPL9, LRP1, SMC4, PDE2A, FGF21, IQGAP1, GNMT, STAB1, CD24, HCFC1, FNIP2, ZBED3, ANXA2, MPV17L2, CXCL10, KRT8, CD4, FCN2, CSTB, POLR3GL, ABCA1, MDN1, PHLPP1, MYO18A, PLIN2, STYX, TIMM17A, GIMAP6, CD52, TTC9, ABCA6, MAST1, RFLNB, INHBE, GGCT, SLC38A4, IFI27L1, RBMX2, UBR4, TOMM40L, ZNF563, RPS7, BSCL2, GCNT1, DTNA, FCGR3A, AFF1, CAPG, CDH23, NFIX, TOR3A, LPL, CETN3, HSPE1, GPT2, SRP19, PET100, JADE1, SPTBN5, TOP2A, MED12, MYO16, DYNLL1, IL10RA, FAABTP, CYBB, BIRC3, SHANK3, IGSF3, SKI, TYMS, SLC12A1, CLEC4G, TIAM1, DUSP10, HSD17B11, TNFRSF12A, CD209, AFAP1L1, SLCO1A2, TRABD2B, EHD3, C1QC, BASP1, PRLR, NOP58, ROBO4, HKDC1, NOTCH4, AKAP12, LTB, BIRC5, MRPL13, TAGLN2, IGFBP2, MYL6, RPS26, ADGRE1, FCAMR, RIMOC1, GTF2I, AGPAT5, RRM2, EBI3, FKBP5, EXOC3L2, AOX1, COL3A1, GPAM, GIMAP8, BORCS7, WDFY3, FBXO8, SPSB4, DYSF, RASGRP2, RPS27A, FLT1, SEMA6A, ACADSB, OLFM2, NCOA3, SIGLEC1, RERE, IL32, SERPINE1, CD163, PHLDA3, CYFIP2, PLSCR4, LBR, POLR1H, FRRS1, FCER1G, E2F1, HSPA5, LECT2, HSPG2, COX7B, DYNLT1, DENND3, COL1A1, APOL3, CLDN7, WNT4, MACROH2A2, UQCC2, STAB2, CPS1, ERN1, DEPDC5, RBMS2, VCAM1, ITPR2, CR1, APOF, SLC6A2, EIF3J, HK3, S100A4, TRMT10C, CLEC4M, PDGFA, TXNDC5, LYVE1, CETP, UGT2A3, CITED2, PHF8, SCIMP, P3H2, KPNA2, KCNJ10, OIT3, DDIT4, ITGA6, RPS27L, ZWINT, HAAO, AMDHD1, CPVL, MANF, ADGRF5, TK1, PABPN1, FABP1, SLC16A1, ATP6V0B, PGAM5, PRKCE, VSIG4, CPNE2, HSP90AA1, CCR1, TCF7L1, SMOC1, FAIM, EGLN2, TUT7, CA12, EFCAB11, LEAP2, CUX2, RPL21, BICDL1, FBXO2, RGL1, DCHS1, RPL26, UTRN, ABCG1, TREM2, AJUBA, CXCL9, ETV5, ARF4, KLHL11, PARL, UCHL3, GOLM1, ATP1B2, TIMP2, WDPCP, COPS9, LMTK2, CSF1R, NTN4, KLHL29, IFI6, SMTN, MPEG1, GFRA2, FYB2, PTPRS, SIGLEC11, MAP1LC3A, GINS2, ABCB11, NOTCH1, CFDP1, NEBL, ATP13A2, SORBS1, CPEB3, PLIN4, IP6K3, NEDD8, NDUFB8, SLC16A9, CCL20, EIF2S2, TRPM8, CRHBP, CYP7B1, TNIK, COL5A3, MRC1, KCNJ5, ANKRD18A, EDC4, CYP4F22, SPATA18, STMN2, NCOR2, KRT18, SPIC, KAT6A, HAL, DONSON, SDC3, PILRB, EPB41L2, VAV1, DUSP1, CPAMD8, CASP7, FAP, SNRNP35, C5, TINAGL1, TMEM141, CDKN1A, RNF152, IGF1, FST, RASL10B, TIMD4, VAMP8, FGF2, TGFBR3, HMOX1, PFKFB3, PC, EMP1, CDH5, HIVEP1, GPR137B, PLXNB2, CNPY2, PTPRB, TSC22D1, COG8, MET, HOGA1, AXL, BABAM1, PCDH12, C1QB, JUN, BMP10, TMEM256, PITPNM3, PCNA, AFF3, IFI44, FHIP1A, EPB41L3, COX6A1, SERPINB8, FLT4, CYP1A2, NDST3, ARHGEF18, AASS, MAN1C1, LIX1L, DUSP8, SLC37A2, TP53I3, PFDN6, TAT, DHRS4L2, P2RY13, SEMA4G, NOS3, FOXM1, CD38, SHROOM2, GCDH, MS4A6A, CFP, AEBP1, CYCS, KCNAB1, ANGPT2, TMSB10, ALDH6A1, AK1, FAM111B, DEFB1, TXNDC17, MT1X, INS-IGF2, SLC25A33, TOMM7, LRP5, SLC23A2, LAMA3, FMO1, TMEM154, ACVRL1, ASS1, ACAD11, TEK, SOX18, PELI2, ETS1, BMP6, SGCB, PRAP1, SEC14L1, ABAT, P4HA1, ZC3H4, BRWD3, PARP4, RET, IL17RB, SLC7A8, ZNF407, DOK7, PTPA, LEPR, FGFRL1, CFAP221, FOLR2, PLG, LOXL4, SEM1, BIVM, CDH2, TMEM132E, LILRB5, NDUFAF6, MYCBP, NUDT4, PLEC, LCP2, ARRDC4, KCNJ2, DNASE1L3, NPR1, MCOLN1, CFD, AKR1B10
